Paper: PMC8635809
Source: Rummagene, which extracts columns of genes from supplementary tables. Genes are given as human symbols even where the study used another organism, and not in the table's order.

Column: Table_4.xls-iJAK2-downregulated-Unnamed_4
Caption: were upregulated (LogFC > 1, FDR < 0.05) (iJAK2-upregulated genes) ( Figure 3A and **Supplementary Table 4**)  Click here for additional data file
Genes (124): ABCB5 ABCG2 ACER2 ACTA2 ADTRP AGRP ALDH1A2 ANGPTL4 ANKRD22 APLN APOL6 ARHGAP20 ARHGEF28 ATP10A AXL BATF2 CA12 CACNA1G CALHM6 CASKIN2 CCL18 CCL23 CCL8 CEACAM1 CFB CHDH CLEC4G CMPK2 CXCL10 CXCL6 CXCL9 CXCR2 DDX60 DHRS9 EDA2R EIF2AK2 EPSTI1 ERRFI1 ESR1 ETV7 FCER2 FDXR FFAR4 FN1 FOLR3 GBP1 GBP5 GDF15 GPR146 GREB1 GRIN3A HCAR2 HCAR3 HELZ2 HERC5 HERC6 IFI27 IFI44 IFI44L IFI6 IFIT1 IFIT2 IFIT3 IFITM3 IGLON5 IL17RB ISG15 KLHDC7B LEP LGALS3BP LRP5 LY6E MAPK13 MDM2 MEIS3 MEP1A MLXIPL MSR1 MUC1 MX1 MX2 MYO7B NRCAM NYNRIN OAS1 OAS2 OAS3 OASL OLFML3 OMG PADI4 PARP9 PCOLCE2 PDE1B PHLDA3 PLOD2 PLXNA2 PTCRA PTPRU RAB33A RAB44 RSAD2 RUFY4 SAMD9L SEMA3G SERPING1 SHANK3 SIGLEC1 SLC1A2 SPATC1 STAT1 TGM2 TNFRSF10C TPRG1 TREM2 TREML1 TRIM22 TYMS USP18 VENTX VTN VWCE XAF1 XCR1

Column: Table_5.xls-Tolerized_top100-Tolerized_genes_used_in_the_Figure_3F_Tolerization_score_was_calculated_from_expression_data_log2RPKM_obtained_from_Novakovic_et_al_2016_Table_S5
Caption: but not of the non-tolerized genes among the iJAK2-downregulated genes ( Figure 3F and **Supplementary Table 5**)  Click here for additional data file
Genes (95): ACOD1 ADORA2A AIM2 ANGPTL4 APOBEC3A B3GNT7 BATF2 BCL2L14 BIRC3 CALHM6 CATSPERB CCL1 CCL15 CCL19 CCL20 CCL5 CCR7 CD38 CD69 CD70 CD80 CKB CLEC2D CRLF2 CSF2 CXCL10 CXCL11 CXCL9 CYP7B1 DNAAF1 EDN1 ETV7 EXT1 GBP4 GCH1 GUCY1A1 HAPLN3 HES4 HESX1 HIVEP2 HS3ST3B1 HSPA1A HSPA2 IDO1 IFI27 IFIT1 IFIT2 IFITM1 IFITM2 IFITM3 IGFBP4 IL10RA IL12B IL23A IL27 IL6 IRF8 ITGB8 ITIH4 KIAA0040 KLF4 LAMP3 LTA MUSTN1 N4BP2L1 NECTIN3 NEMP1 NIPAL4 NUB1 NUPR1 OASL PDGFB PLAGL1 PLS3 PRDM8 PTGS2 RANBP3L RASL11A RIGI RSAD2 SLC1A2 SLC38A5 SOCS1 SSTR2 TAGAP TFPI2 TLR7 TNF TNFSF10 TNFSF9 TNIP3 TSLP TTC39A ZBP1 ZNF618

Column: Table_5.xls-Non-tolerized_top100-Non-tolerized_genes_used_in_the_Figure_3F_Tolerization_score_was_calculated_from_expression_data_log2RPKM_obtained_from_Novakovic_et_al_2016_Table_S5
Caption: but not of the non-tolerized genes among the iJAK2-downregulated genes ( Figure 3F and **Supplementary Table 5**)  Click here for additional data file
Genes (94): A4GALT AGRN AK4 ALCAM ARHGAP31 BCL2 BRCA2 BTG3 C1QTNF1 CASP5 CCL2 CCL7 CCND1 CHI3L2 CHST2 CSF1 CYP27B1 DGKH DNAJB6 DNAJC3 DOT1L DPYSL3 EIF1B EMP3 EZH2 F3 FICD FILIP1L FOSL2 G0S2 GLIS3 GPR84 GPX3 GTPBP4 HRH1 IL18R1 IL19 IL1RN IL36G INSIG1 JAZF1 KANK1 KMO KYNU LAMB3 LIF LRP12 MAP2K3 MB21D2 MFSD2A MICALL1 MSANTD3 MSC MYO1B MYOF NKX3-1 OSM P2RY6 PDGFA PLA2G4A PLAC8 PPP1R15A PPP3CC PRPF40B PSMA6 PTGER2 RASEF RGS16 RUMY2 RUNX2 SAMSN1 SERF1B SERPINB8 SLC25A37 SLC39A8 SLCO4A1 SQOR STARD4 STAT1 STK26 SYNJ2 TBPL2 TIPARP TJP1 TLR2 TNC TNFRSF4 TNIK TREML4 TRPA1 TTC39B UBE2S USP12 ZC3H11D

Column: Table_2.xls-LPS-upregulated-Unnamed_4
Caption: > 1, FDR < 0.05 in relation to’ untreated’ monocytes ( Figure 2A and **Supplementary Table 2**)  Click here for additional data file
Genes (1134): AASS ABCA1 ABCA7 ABCB5 ABCC6 ABCG1 ABHD17C ABLIM3 ABTB2 ABTB3 ACER2 ACHE ACKR3 ACOD1 ACSS3 ACTA2 ACVR1B ACVRL1 ACY3 ADA ADAM12 ADAM8 ADAMDEC1 ADAMTS13 ADAMTS14 ADAMTS5 ADAMTSL4 ADCY4 ADCY6 ADGRA2 ADGRB1 ADGRD1 ADGRE1 ADGRE3 ADGRG3 ADM ADORA2A ADRB1 ADRB3 ADSS1 ADTRP AEN AGRP AIF1 AIM2 AK4 ALDOC ALOX5 ALOX5AP AMPD3 AMPH ANG ANGPTL4 ANKEF1 ANKLE1 ANKRD22 ANKRD33B ANKRD35 ANKRD37 ANPEP ANTXR2 ANXA3 AOC1 AOX1 APBB3 APOBEC3C APOBEC3H APOL4 AQP9 AR ARAP3 AREG ARG2 ARHGAP18 ARHGAP19 ARHGAP20 ARHGAP26 ARHGAP27 ARHGEF37 ARID3B ARID5B ARL4C ARMC2 ARNT2 ARRDC3 ASF1B ASGR1 ASGR2 ASMT ASPHD2 ATAD5 ATOH8 ATP2A3 ATP2C1 ATP8B3 ATP8B4 AVIL B3GNT5 B3GNT7 B4GALT6 BAHCC1 BANK1 BATF2 BBC3 BCL2L11 BCL2L14 BCL3 BCL9L BEX1 BEX3 BNIP3 BNIP3L BRCA2 BRD3 BRD8 BST1 BTBD8 BTG1 BTG3 C11orf65 C17orf107 C17orf75 C19orf84 C1QTNF1 C1RL C2CD4A C2CD4B C2orf80 C3 C3orf70 C6orf132 C9orf72 CA12 CA13 CACNA1G CACNA2D4 CACNB1 CACNB3 CADM4 CALD1 CALHM6 CALML4 CAMSAP3 CARD16 CASKIN2 CASP5 CASTOR1 CASTOR2 CATIP CATSPER1 CBX7 CCDC170 CCDC184 CCDC87 CCL13 CCL15 CCL17 CCL18 CCL19 CCL2 CCL20 CCL23 CCL3 CCL4 CCL7 CCL8 CCM2L CCNG2 CCR2 CCR3 CCR7 CD101 CD14 CD163 CD1D CD200 CD209 CD300A CD300E CD300LD CD38 CD44 CD70 CD72 CD80 CD93 CDC42EP2 CDC42EP4 CDC50A CDCP1 CDKN1A CDKN1C CDKN2C CDKN2D CDR2L CEACAM1 CEACAM19 CEACAM3 CEACAM4 CEBPB CEBPE CEMIP CEMIP2 CES3 CFAP119 CFAP58 CFAP96 CFAP97D1 CFB CH25H CHDH CHI3L2 CHN2 CHRM4 CHRNE CHST2 CHST3 CIMAP1B CISH CIT CKB CLDN7 CLEC12B CLEC1A CLEC4A CLEC4D CLEC4G CLEC5A CLSTN3 CLU CMIP CMPK2 CNGB1 CNIH2 COL1A2 COL7A1 COLGALT2 COX6B2 COXFA4L3 CPLX2 CPT1B CPXM1 CR1 CRACDL CRACR2B CREB5 CREBRF CREG2 CREM CRISPLD2 CRLF2 CRYBB1 CSF1R CSF2RA CSF2RB CSF3 CSRNP1 CTDSP2 CTF1 CTSL CXCL1 CXCL10 CXCL11 CXCL13 CXCL16 CXCL2 CXCL3 CXCL5 CXCL6 CXCL8 CXCL9 CXCR2 CXCR4 CYB5R2 CYFIP2 CYP2C8 CYP3A5 CYRIA CYSLTR1 CYSLTR2 CYTIP CYYR1 DAB2IP DCHS1 DCPH1 DCUN1D3 DDB2 DDIT4 DDR1 DDX60 DEF6 DENND11 DENND1A DENND3 DENND5A DEPP1 DLEC1 DLEU7 DLG5 DLGAP3 DLL1 DNAH11 DNAH17 DNER DPYD DQX1 DRC4 DRC7 DSC2 DSE DSG2 DUSP1 DUSP4 DUSP5 DYNC2H1 DYNLT5 DYSF E2F7 EAF1 EBF1 EBI3 EDA2R EDNRB EFCAB12 EFEMP2 EGLN1 EGLN3 EIF2AK2 ELANE ELK3 ELL ELOVL3 ELOVL7 ENO2 ENOX1 ENPP2 ENPP4 EPB41L3 EPHB3 EPOR EPSTI1 EQTN ERBB2 EREG ERMN ERRFI1 ETS2 ETV3L ETV5 ETV7 EVI2A EYA4 F13A1 F2RL1 F8 FAM110B FAM124A FAM13A FAM168A FAM177B FAM20A FAM234B FAM9B FANCD2 FANCI FAS FBXO24 FBXO39 FCAR FCGR2A FCGR2C FCGR3A FCGR3B FCN1 FDXR FES FEZ1 FFAR2 FGF11 FGF13 FHAD1 FJX1 FLOT1 FLT3 FOLR3 FOS FOSB FOSL2 FOXD4L1 FOXO3 FOXQ1 FPR1 FPR2 FRAT1 FSTL1 FURIN GABBR1 GAD1 GADD45A GAL3ST4 GAPT GAREM2 GBGT1 GBP1 GBP4 GBP5 GCA GCH1 GFAP GIMAP6 GIMAP8 GJA3 GJB2 GK GLI3 GLIS2 GLIS3 GLT1D1 GLTPD2 GLUL GNA15 GNG11 GNG8 GOLGA8Q GOLM2 GPBAR1 GPR132 GPR162 GPR27 GPR82 GPR84 GRIK5 GRIN3B GXYLT2 H1-0 H1-2 H2AC11 H2AC6 H2BC11 H2BC18 H2BC21 H2BC5 H2BC6 H2BC8 H6PD HAS1 HBB HBD HBEGF HCAR2 HCAR3 HCRTR1 HECW2 HELZ2 HERC5 HES1 HEY1 HIF1A HIP1 HIPK2 HIVEP2 HLA-F HMGA2 HNMT HP HPN HPSE HRH2 HS3ST1 HS3ST3A1 HS3ST3B1 HSD17B13 HSH2D HSPA6 ICAM3 IDO1 IDO2 IER3 IER5 IFI27 IFI44 IFI44L IFIT1 IFIT2 IFIT3 IFIT5 IFITM2 IFITM3 IFNAR2 IFT57 IGF2BP2 IGFBP2 IGFBP4 IGLON5 IGSF3 IGSF9 IL10RA IL13RA1 IL15 IL15RA IL17RB IL18R1 IL19 IL1A IL1B IL1RAP IL21R IL24 IL27 IL2RA IL36G IL3RA IL6 IL7 IL7R ILDR1 INHBA INKA2 INSM1 IRAG1 IRAK3 IRF4 IRF7 IRF9 ISG15 ISL2 ITGA7 ITGA9 ITGAV ITGB3 ITGB8 ITIH1 ITPKA ITPR2 IVNS1ABP JAG2 JAK3 JAKMIP3 JAML KCNE5 KCNJ10 KCNJ15 KCNJ2 KCNMB1 KCNN3 KDM7A KIF11 KIF14 KIF3C KIFC3 KL KLHDC7B KNDC1 KREMEN1 KRT36 KSR1 LAD1 LAMA3 LAMB1 LAMC1 LAMC2 LAMP3 LAMP5 LAT2 LATS2 LEP LETM2 LGALS12 LGALS3BP LGI2 LILRA1 LILRA5 LILRB1 LILRB2 LILRB3 LIMK2 LIN7A LIPC LIPN LMNTD2 LMO2 LMTK1 LPAR1 LRG1 LRP5 LRRC25 LRRC32 LRRC4 LRRC46 LRRC61 LRRC63 LRRK2 LTBP2 LYN LYRM1 LYVE1 MAGEF1 MAK MAML3 MAMLD1 MAN1C1 MAOA MAP1LC3A MAP1LC3C MAP3K7CL MAP3K8 MAPK8IP2 MAPRE3 MARCKSL1 MAS1 MB21D2 MBOAT2 MCEMP1 MCF2 MCTP2 MDM2 MEFV MEGF9 MEIS1 MEIS3 MERTK MET METRNL MFAP5 MGAM MLC1 MMP1 MMP14 MMP17 MN1 MOB3B MPP3 MPZL2 MRC1 MS4A14 MS4A4A MS4A4E MSRB3 MT1E MT1F MT1G MT1H MT1M MT1X MT2A MTMR11 MTSS1 MUC1 MUCL1 MX1 MX2 MXD1 MYBL1 MYCBPAP MYCL MYH11 MYLIP MYLK3 MYO15B MYO1A MYO1G MYO7B MYOM1 N4BP1 NAALADL1 NACAD NAIP NAMPT NCCRP1 NCF1 NDP NDST2 NECTIN2 NECTIN4 NEU4 NEURL1B NEURL2 NEURL3 NF1 NFE2 NFIL3 NFKBIZ NHS NID2 NIM1K NKG7 NKX3-1 NLGN2 NLRP1 NLRP3 NMNAT2 NNMT NOD2 NOTCH4 NPFFR1 NR4A1 NR4A2 NRG1 NRN1 NRP1 NSUN7 NT5DC2 NTN1 NTSR1 NUAK2 NUDT10 NUTM2B NXF3 NYNRIN OAS2 OASL ODAD3 ODAD4 OLFML2B OLIG1 OLIG2 OLR1 OMG OSM OTUD1 P2RY6 P3H2 P4HA1 PADI4 PANX2 PAPLN PARP9 PATL2 PCBP3 PCDH12 PCGF2 PCNA PCNX1 PCOLCE PCOLCE2 PCSK5 PDCD1LG2 PDE1B PDE4A PDE4B PDE4C PDE4D PDGFRL PDK1 PDPN PEAK3 PELI1 PELI2 PER1 PF4 PFKFB1 PFKFB3 PFKFB4 PGA5 PGF PGS1 PHC1 PHC2 PHF21A PI3 PID1 PIK3AP1 PILRA PIM2 PLAUR PLB1 PLCD3 PLCH1 PLD2 PLEKHA4 PLEKHA7 PLEKHG1 PLEKHG2 PLEKHN1 PLIN5 PLK2 PLOD2 PLSCR1 PLSCR4 PLTP PLXNA2 PLXNB1 PLXNB3 PMP22 PNPLA2 PNRC1 POU2F2 PPBP PPFIA4 PPM1N PPP1R13L PPP1R17 PPP1R3B PPP1R3G PPP2R5B PRC1 PRDM1 PRDM8 PREX1 PRKD2 PRL PRMT2IP PROB1 PROCR PROK2 PROS1 PRR16 PRSS27 PRSS57 PRSS8 PRTFDC1 PRUNE2 PSRC1 PSTPIP1 PSTPIP2 PTGER2 PTGER4 PTGFRN PTGS2 PTPN2 PTPRU QSOX1 RAB31 RAB34 RAB37 RAB3C RAB44 RAMP1 RAPGEF5 RARA RASGRP4 RB1 RBM44 RBMS2 RBP1 RBPJ RCAN2 RCN3 RDH16 REC8 RETN RFLNB RFX2 RFX8 RGMA RGS2 RHBDD2 RHBDL3 RHOBTB3 RHOH RHOU RHPN1 RIGI RIN2 RINL RNASE2 RNASE3 RNASE4 RND1 RNF144B RNF145 RNF149 RNF150 RNF19B RNF213 RPGR RPGRIP1 RPS27L RRM2B RSAD2 RTN2 RUBCNL RUFY4 RUNDC3A RUNX2 RYBP S100A12 S100A8 S100A9 S100B S100Z S1PR3 SAMD9 SAMSN1 SATB1 SBNO2 SCD5 SCG3 SCN1B SCN4B SCRN1 SDC2 SEC14L5 SECTM1 SELENOM SELPLG SEMA3B SEMA3F SEMA4B SEMA4C SEMA4D SEMA6B SEPTIN10 SERPINA1 SERPINB10 SERPINB2 SERPINB7 SERPINB9 SERPING1 SESN2 SH3PXD2B SHISA4 SIGLEC1 SIGLEC10 SIGLEC11 SIGLEC12 SIGLEC14 SIGLEC5 SIGLECL1 SIPA1L1 SIRPB1 SIRPB2 SKIL SKOR1 SLA SLAMF1 SLAMF9 SLC11A1 SLC12A5 SLC16A10 SLC1A2 SLC22A16 SLC22A23 SLC22A4 SLC22A5 SLC24A3 SLC24A4 SLC25A19 SLC25A27 SLC25A37 SLC2A1 SLC2A14 SLC2A3 SLC39A8 SLC41A1 SLC41A2 SLC43A2 SLC44A1 SLC45A1 SLC4A9 SLC6A8 SLC8A1 SLCO2B1 SLCO5A1 SMAGP SMAP2 SMARCD3 SMCO4 SMIM5 SMOX SMPDL3A SMPDL3B SNAI1 SOCS1 SOCS2 SOCS3 SOD2 SORCS2 SORL1 SOWAHC SOX5 SPACA6 SPAG4 SPAG6 SPATA18 SPATA6 SPATA9 SPATC1 SPINT2 SPMIP8 SPNS2 SPOCK1 SPTBN5 SRA1 SRGN SRSF12 SSH2 ST3GAL1 ST8SIA4 STAB1 STAC STAT4 STEAP1B STING1 STK32B STOM STON2 STX1A STX1B SYN1 SYNDIG1L SYNPO SYNPO2 SYT11 SYT17 TAFA2 TANC1 TAP1 TBC1D30 TBC1D9 TBX6 TCAF2 TCP11L2 TEAD3 TEKTIP1 TESMIN TET2 TFPI2 TGFA TGFB1I1 TGFBI TGM5 THAP10 THBD THBS1 TIGD3 TIMP1 TINAGL1 TINCR TLE4 TLR1 TLR2 TLR8 TM4SF1 TMC4 TMEM107 TMEM132A TMEM150C TMEM176A TMEM236 TMEM26 TMEM269 TMEM45B TMEM52B TMEM63C TMEM71 TMEM9 TMIGD3 TMOD2 TMPRSS13 TMT1A TNFAIP6 TNFAIP8 TNFRSF10C TNFRSF1B TNFRSF8 TNFSF10 TNFSF13 TNFSF4 TNFSF9 TNIK TNIP1 TNIP3 TNNT1 TNNT2 TOGARAM2 TPBGL TREM1 TREML2 TRIB1 TRIM22 TRIM7 TSGA10IP TSHZ3 TSKS TSNAXIP1 TSPAN7 TWIST1 TXLNB TXNIP TYMP TYMS UBALD2 UHRF1 ULK1 UPB1 UPK3B USB1 USP18 VAMP4 VAMP5 VAV3 VCAN VDR VEGFA VENTX VLDLR VMO1 VNN2 VSIG4 VSIR VSTM1 VTN VWA1 VWA3A VWCE WAS WASF1 WDR17 WDR54 WDR76 WNK2 WNT5A WNT5B XAF1 XCR1 YAP1 YPEL2 YPEL3 ZC3H12A ZDHHC20 ZFP36 ZHX2 ZMYND15 ZNF160 ZNF292 ZNF319 ZNF365 ZNF395 ZNF404 ZNF462 ZNF467 ZNF469 ZSWIM4

Column: Table_2.xls-LPS-downregulated-Unnamed_4
Caption: > 1, FDR < 0.05 in relation to’ untreated’ monocytes ( Figure 2A and **Supplementary Table 2**)  Click here for additional data file
Genes (1017): A2M AARS1 ABCC4 ABCE1 ABCG2 ACADM ACAT1 ACAT2 ACOT1 ACOT11 ACOT2 ACOT4 ACOT7 ACOX2 ACP5 ACSM5 ACSS1 ADA2 ADAMTS15 ADCK1 ADCY1 ADCY3 ADGRA3 ADGRG6 ADISSP ADK ADM2 ADORA1 ADORA2B ADRA2B AFAP1L1 AGAP1 AGPS AHCY AIFM1 AIMP2 AK5 AKAP1 AKAP19 AKAP6 AKR7A3 ALAS1 ALDH1A1 ALDH1A2 ALDH1B1 ALDH1L2 ALDH4A1 ALDH5A1 ALK ALS2CL AMER1 AMIGO1 AMZ1 ANAPC7 ANK2 ANKRD63 ANKS6 ANXA11 ANXA2 APBA1 APEX1 APOC1 APOC2 APOE APOO ARC ARFGEF3 ARHGAP42 ARHGAP8 ARHGEF26 ARHGEF5 ARMC6 ARMH4 ASIP ASNS ASPHD1 ASPNAT ASS1 ATAD3A ATF3 ATIC ATP1A3 ATP1B1 ATP1B4 ATP2B2 ATP5MC3 ATP6V0D2 ATP8A1 ATP8A2 ATP8B1 ATP9A AXL B3GALNT1 B3GNT2 B4GALT2 B9D1 BAALC BACE2 BAG2 BAG3 BAIAP2 BAMBI BCAR1 BCAR3 BCKDHB BDH1 BICD1 BIRC7 BNC2 BOK BYSL BZW2 C1orf198 C1orf226 C1orf53 C8orf33 CA2 CADM1 CALHM1 CALU CALY CAMK2B CAMP CARD11 CARD14 CARS2 CAVIN3 CBLB CBR3 CBS CCDC62 CCDC78 CCDC85C CCDC86 CCN3 CCNA1 CCNB1 CCND1 CCND2 CCNE1 CCNQ CCR4 CCSER1 CCT2 CD109 CD27 CD276 CD300LB CD320 CD36 CD3E CD52 CD83 CD9 CDC20 CDC6 CDCA7L CDH1 CDH23 CDK4 CDK6 CDKN2B CDON CDR2 CDS1 CEBPA CENPN CEP126 CEP70 CERS4 CES1 CFD CHAC1 CHCHD10 CHCHD6 CHEK1 CHI3L1 CHIT1 CHMP4C CHRD CIBAR1 CIROZ CIRSR CLIC2 CLIC6 CLMP CLUH CLYBL CMSS1 CMTM8 CNIH3 CNKSR3 COA7 COBLL1 COL22A1 COL27A1 COL5A3 COL6A1 COL6A2 COL8A2 COPRS COXFA4L2 CPA6 CPEB1 CPNE6 CPNE9 CRABP2 CRHBP CRISP3 CROCC2 CRTAM CSF1 CSPG4 CST6 CSTB CTDSPL CTH CTPS1 CTSG CTSK CTSV CXCR5 CYB561A3 CYCS CYP27A1 CYP4F11 CYP4F3 CYP51A1 CYTL1 DAG1 DAPL1 DBI DCAF4 DCBLD1 DCDC2 DCLK3 DCSTAMP DCXR DDI2 DDIAS DDIT4L DDO DDX10 DDX31 DEGS2 DENND2B DENND2C DENND5B DEPTOR DEXI DHCR24 DHDH DHRS11 DHRS3 DHRS9 DIMT1 DIP2C DIPK1A DIRAS1 DIRAS2 DMD DNAH14 DNAJC12 DNAJC6 DNASE1L3 DNASE2B DNPH1 DOCK3 DOLPP1 DOP1B DPH2 DPP4 DPY19L2 DPYSL3 DSP DST DTNA DTX1 DUSP14 DUSP2 DUSP29 DYNC1I1 DYNLT2B DYRK2 DYRK4 E2F1 EARS2 EBP ECHS1 EEF1B2 EFR3B EIF2B3 ELAVL4 ELFN1 ELOC ELOVL4 EMP1 ENDOD1 ENTHD1 EPB41L1 EPDR1 EPHA4 EPHB1 EPHX1 EPHX2 EPN2 EPPK1 EPRS1 ERG28 ETNK2 EVL EXOSC5 EXTL2 EYA2 F2RL3 F3 FA2H FABP3 FABP4 FABP5 FADS2 FAH FAHD1 FAIM FAM153A FAM180B FAM81A FARP1 FARSB FBLIM1 FBP1 FBXL2 FBXO15 FBXO31 FBXW8 FCMR FDX1 FECH FGFBP2 FGFRL1 FGR FHL1 FHL2 FKBP7 FMNL2 FN1 FNDC10 FNDC5 FOXM1 FRK FRMD4B FRMPD2 FRRS1 FTCDNL1 FUCA1 FUOM FXN FXYD6 FZD7 GABRE GAL GALE GALM GALNT12 GALNT14 GAREM1 GARS1 GATM GCLC GCNT1 GCSH GEM GFOD1 GGCT GINS1 GIPC3 GM2A GMDS GNPNAT1 GOLGA7B GPAT2 GPAT3 GPATCH4 GPC1 GPC3 GPC4 GPD1 GPD1L GPER1 GPNMB GPR137C GPR143 GPR150 GPR153 GPRC5A GPRC5B GPT2 GREM1 GRWD1 GSTM4 GTF2IRD1 GUCY1A1 GUCY2F GUSB HABP4 HACD1 HAGHL HAMP HDDC2 HES2 HES6 HGH1 HIBCH HLTF HM13 HMG20B HMGCR HMGCS1 HMGN3 HMOX2 HPCAL4 HPGD HPGDS HR HS3ST2 HSD11B1 HSD3B7 HSF4 HSPA8 HSPA9 HSPB1 HSPD1 HSPE1 HSPH1 HTR2B HTR7 HTRA4 IARS1 ICAM4 ID1 IFITM10 IFRD2 IGF1 IGFBP6 IGSF10 IGSF9B IL18 IL18BP IL1RN IL27RA IMMP2L IMP4 INPP4B INSIG1 IQGAP3 ISM1 ISOC1 ISOC2 ITGA11 ITGA3 ITGA6 ITGAD ITGB1BP1 ITGBL1 ITPA ITPKB IVD JHY KALRN KAZN KCNA2 KCNAB1 KCNC4 KCNF1 KCNJ1 KCNJ5 KCNMA1 KCP KHDRBS3 KIAA0930 KIAA1210 KIAA1549 KIF17 KIF21A KIF26B KLF8 KLHDC8B KLHL13 KLHL29 KLHL30 KLHL32 KLK4 KLRB1 KREMEN2 KRT79 L3MBTL4 LAMA1 LARGE1 LAYN LBH LCNL1 LDHB LDHD LDLR LGALS3 LGALS9 LGALS9B LGALS9C LGALSL LGMN LGR4 LILRA4 LIMK1 LIPA LPAR5 LPCAT4 LPL LRATD2 LRCH1 LRFN4 LRRC75A LRRN3 LSP1 LSR LTA4H LTBP3 LTF LY9 MACIR MACROH2A2 MAFF MAG MAK16 MANSC4 MAP1A MAPRE2 MARS2 MARVELD1 MATK MBLAC2 MCCC2 MCM6 MCOLN3 ME1 ME3 MELTF MEP1A METAP1D METTL1 MFHAS1 MFSD12 MFSD2A MGLL MGST1 MGST2 MIPEP MISO1 MKI67 MLPH MMAB MMP2 MOSPD1 MPC2 MPND MPP7 MPPED2 MRC2 MREG MRGPRF MRPL12 MRPL15 MRPL24 MRPS25 MRS2 MRTO4 MSMO1 MSR1 MTAP MTARC1 MTARC2 MTHFD1 MVK MYBPH MYDGF MYL9 MYO1D MYOZ1 MYZAP NANOS1 NAV2 NBPF1 NCAPH NCOA7 NCS1 NDUFAF2 NDUFAF4 NDUFB9 NEFL NELL2 NEO1 NES NIFK NINL NIPAL1 NLE1 NLN NME1 NME2 NME4 NMRK2 NOB1 NOG NOP16 NOS1AP NOTCH3 NPAS1 NPIPB13 NPM1 NPM3 NPW NQO1 NREP NRIP3 NSG1 NT5M NUDT11 NUDT19 NUMBL NUPR1 OCSTAMP OLFM2 OSBPL6 OSGIN1 OSTC OTOA OTUB2 OVOL1 P2RX7 PAICS PAQR5 PAQR8 PBX3 PCARE PCCB PCK2 PCSK6 PDCD1 PDE3A PDE3B PDE6G PDF PDIA5 PDLIM4 PEBP1 PEG3 PEMT PER3 PFAS PGBD5 PHGDH PHLDA3 PHOSPHO1 PHYHD1 PIEZO1 PIGR PIGW PINX1 PITHD1 PITX1 PKD2L1 PLA2G2D PLCG1 PLD3 PLEKHA1 PLEKHF1 PLEKHG5 PLS1 PLXNA1 PMM2 PNLIPRP3 PNMA6A PNMA8A PNPLA3 POLR1A POLR1G POLR3B POLR3D POLR3G PON2 POP1 POU3F1 PPAN PPARGC1B PPAT PPFIBP1 PPIC PPM1E PPM1H PPP1R14B PPP2R3A PRADC1 PRCD PRDX4 PRDX6 PRKACB PRKAR1B PROC PRSS21 PRSS22 PRSS23 PRXL2B PSAP PSAT1 PSD3 PSEN2 PSPH PTGDS PTPRS PUM3 PUS7 PVALB PXDC1 PYCR1 PYGO1 PYHIN1 QPRT RAB36 RAB38 RAB40B RAB42 RAB6B RAB7B RAB9B RAP1GAP RAPGEF3 RAPSN RARRES1 RASAL1 RASGRF1 RASIP1 RASL11A RASL11B RAVER2 RBFA RBM11 RBM38 RCL1 RCN1 RDH13 REEP1 RET RGCC RGMB RGS1 RGS20 RHBDF1 RHCG RHOBTB2 RHOF RILPL1 RND3 RPLP0 RPP40 RPS18 RPS6KA2 RRP1 RRS1 RTKN RTL10 RTN4R RYR1 S100A1 S100A16 SAMD13 SAMD4A SARDH SARS2 SBK1 SC5D SCD SCFD2 SCG5 SCIMP SCIN SDS SEC14L2 SEL1L3 SELENOP SEPTIN11 SEPTIN4 SEPTIN5 SERPINF1 SETMAR SEZ6L2 SFXN4 SGCG SGK1 SH3RF3 SHE SHMT2 SLAMF7 SLC12A2 SLC16A1 SLC16A8 SLC17A9 SLC18B1 SLC1A3 SLC1A4 SLC1A5 SLC22A17 SLC25A38 SLC25A5 SLC26A11 SLC29A1 SLC29A3 SLC30A3 SLC35F2 SLC38A1 SLC38A6 SLC39A11 SLC40A1 SLC45A3 SLC47A1 SLC5A6 SLC6A12 SLC6A9 SLC7A1 SLC7A5 SLC9A2 SLC9A7 SLCO4C1 SMAD3 SMAD9 SMYD5 SNAI3 SNED1 SNPH SORD SOX13 SOX8 SPARC SPATA12 SPECC1 SPEG SPN SPOCD1 SPON2 SPP1 SPRY2 SPSB1 SPTBN1 SPTBN2 SQLE SRCIN1 SRGAP1 SRGAP3 SRM SRPRB SRPX SSR3 ST6GALNAC1 ST6GALNAC4 STAG3 STARD4 STIP1 STRBP STUM SUCNR1 SULT1C2 SUMF2 SYDE2 SYPL2 SYT7 TACR2 TAF4B TAFA3 TAGLN3 TBC1D10C TBX1 TBX21 TCN2 TDRD3 TEX14 TFB2M TFCP2L1 TFEB THEM6 THNSL1 THRA THRB TIE1 TIFAB TIMCC TIMM13 TIMM17A TIMM8A TIMP3 TJP1 TLCD1 TLN2 TM4SF19 TMED3 TMEM117 TMEM138 TMEM151A TMEM163 TMEM192 TMEM201 TMEM217 TMEM220 TMEM223 TMEM255A TMEM272 TMEM37 TMEM52 TMEM70 TMEM97 TMIE TMT1B TNC TNFRSF25 TNFRSF4 TNFSF14 TNFSF8 TNNI2 TOM1L1 TOMM40 TONSL TOP6BL TOR3A TP73 TPD52L1 TPPP3 TPSB2 TPSD1 TRABD2A TRAF4 TRAP1 TRIM16 TRIM32 TRIM47 TRIM54 TRIM72 TRIM9 TRPM1 TRPV2 TRPV6 TRUB2 TSKU TSLIG3A TSPAN10 TSPAN12 TTC22 TTC27 TTC3 TTLL11 TUBB4A TXNDC5 TXNRD3 UBASH3A UBE3D UCHL1 UCK2 UGT3A1 UNG UQCRC2 URB1 USP2 UTP4 VARS1 VASN VAT1 VCAM1 VIM VIPR1 VWF VXN WARS1 WDR4 WDR43 WDR74 WFS1 WIPF3 WNT10A WNT7A WWC1 WWTR1 XKR3 XYLB YARS1 YARS2 YBX1 ZAP70 ZBED3 ZBTB12 ZBTB7C ZBTB8A ZDHHC11B ZHX3 ZNF124 ZNF135 ZNF229 ZNF296 ZNF30 ZNF316 ZNF366 ZNF382 ZNF485 ZNF540 ZNF57 ZNF589 ZNF618 ZNF667 ZNF683 ZNF704 ZNF711 ZNRF3
